Paper: PMC9600682
Gene lists read by software from the paper's tables and supplementary files (Rummagene). Names were converted to human gene symbols, whatever the organism studied; row order is not kept.

Column: cells-11-03227.nxml--Antigens
Caption: targets, the positive rates above the cutoff values of the autoantibodies are listed in **Table 3**  Frequencies of autoantibodies against nineteen potential targetsHSPA5HSP60TPIP4HBACTG1HSP70ENO1TPM3CALRP16SETDB1RNA helicase ABRG1GNASNF2DNMT3AMerlinGMPSERK2
Genes (17): TPI1, TPM3, HSPD1, SETDB1, ENO1, NF2, P4HB, DNMT3A, HSPA5, GNAS, ACTG1, CALR, SMARCA4, CDKN2A, MAPK1, GMPS, HSPA1A
